Paper: PMC8563949
Source: Rummagene, which extracts columns of genes from supplementary tables. Genes are given as human symbols even where the study used another organism, and not in the table's order.

Column: 13238_2020_791_MOESM6_ESM.xlsx-Ligand-receptor_pair-Gene_a
Caption: Supplementary material 6 (XLSX 907 kb)
Genes (170): DLL4, GPR19, EFNA2, CCR10, SELL, CCRL2, TNFRSF13B, HLA-DPB1, ADCYAP1, FLT1, EPHA2, NOTCH4, FLT4, CCR5, RSPO1, IL16, PTN, CCR3, TNFRSF1A, FAS, TGFB3, CCL2, TNFSF12, TFRC, TYRO3, CCL25, CXCL12, BMP7, FLT3, CXCR3, LRP6, NOTCH3, CD48, PROS1, CD72, GLP2R, BDNF, IGF1, NMS, NAMPT, EFNA1, EPHB1, GPR37L1, NPR2, NTF3, ADORA2A, GPR37, TIMP1, PF4, CD74, NMU, FAM3C, CCK, KNG1, FGFR1, NOTCH2, GLRA2, NCR3, IGF2, IFNG, MERTK, EGFR, EREG, PDCD1, NPPB, MDK, INS, GFRAL, FCER2, LTBR, WNT1, CCL11, CXCL1, GDF11, ANGPT2, EPHB4, HLA-DPA1, EPOR, TNF, CD99, BMP2, CTLA4, COPA, EFNA5, INHA, PSPN, FGF7, CXCL10, SPP1, DLL1, FGFR2, CSF1, AXL, CD46, TNFSF13, CD40, TTR, LGR4, JAG1, PDGFB, SCGB3A1, MST1, CD2, GRIN2A, IL15, CSF1R, GRN, GCG, PTHLH, WNT2B, TGFB1, TNFSF9, CXCL3, LAMP1, PLAUR, CCR2, FGF1, PDGFA, PLXNB2, TNFRSF1B, PLXNC1, CD200, TNFRSF17, HGF, PDGFRA, EPHB3, KDR, SELE, NPR3, RSPO3, MSTN, SELP, GDF9, NRP2, TNFRSF11B, DPP4, ICAM1, TNFRSF10B, VEGFA, LILRA4, MET, EPHA4, TEK, CCL22, FGF2, KIT, NRP1, NCAM1, CMKLR1, RSPO2, CDH1, NPR1, DLK1, CD28, CCL19, TSHB, SEMA5A, EPHB6, CD44, NRG1, EFNA3, NGFR, TGFB2, PTPRC, TNFSF10, CXCR1, HLA-E, FGFR3, PPY, CD47

Column: 13238_2020_791_MOESM6_ESM.xlsx-Ligand-receptor_pair-Gene_b
Caption: Supplementary material 6 (XLSX 907 kb)
Genes (190): AGER, MARCO, IL13RA2, EFNA5, SEMA3C, TNFSF9, CD44, NTF3, PGF, ANTXR1, CD244, SCTR, CCR2, HLA-E, IL33, FLT1, NOTCH2, TSHR, SEMA7A, EGFR, NPR3, SMO, LTB, GDF11, SEMA4C, EPHA2, COPA, BMP4, IL1RN, ADCYAP1R1, MST1R, FGFR1, EPHA7, NAMPT, NMUR1, GCGR, IL17F, GCG, IL37, IGF2R, TNFSF13, SLAMF1, CSF1, INHBA, SORL1, KLRK1, GAL, RYK, FGF7, FZD4, BDNF, GRIN2C, NTRK3, SELE, OSM, CXCR3, LIF, PLXNB3, CD22, PTH1R, GRN, IGF1R, KITLG, YARS1, CD40LG, NGFR, KLRG1, SEMA4G, CLEC2D, MSTN, EFNB1, LGR4, CELSR2, SEMA4D, PDGFC, TNFRSF25, TNFRSF17, VEGFB, NPPC, CCL27, EPHA4, PTGER4, IL18, KLRC1, RSPO3, DPP4, FGFR2, IL7, CCKBR, CCL8, CCL7, TNFSF10, CELSR3, BAG6, PDGFRA, JAG1, RARRES2, RIPK1, ICOS, SIRPG, SORT1, P2RY6, FASLG, SELPLG, NOTCH4, EFNA3, IL16, TGFA, NPY5R, ACKR4, PILRA, CXCL12, NTRK2, FGF9, TEK, TGFBR3, PTPRK, IL34, PDGFRB, BMP5, DLL4, IL15RA, TNFRSF1A, NMUR2, PTN, APP, PSAP, TYRO3, VEGFC, SEMA3F, VEGFA, CCR9, HGF, GDF15, VIPR1, BMP2, CD58, CKLF, FZD3, TGFB1, LRP1, CXCR1, TNFSF13B, ANGPT1, ENHO, TNFRSF1B, AXL, BMP7, FAS, KDR, CD200R1, NPPB, PTPRS, EPHA5, CCL19, SLC7A1, CCR10, FAM3C, BDKRB1, TNFRSF14, DAG1, DDR1, NOTCH3, BMP3, CCL11, BTC, JAG2, CLCF1, SIRPA, CCL26, IL1B, FLT4, LGR6, CD86, NPR2, BST2, IL6, TNFSF11, SEMA3A, FGFR3, INHBB, GAS6, FLT3LG, IDE, IL15, ROR2, CXCR4, ANGPT4, AREG, CCR3

Column: 13238_2020_791_MOESM4_ESM.xlsx-SASP-Gene
Caption: Supplementary material 4 (XLSX 27 kb)
Genes (85): GEM, IL15, JUN, CXCL2, IGFBP6, EREG, ANG, ICAM1, CXCL6, TNFRSF10C, ETS2, PECAM1, TNFRSF11B, IL13, CCL1, SERPINE1, CD9, BMP6, HGF, EGFR, VEGFA, PIGF, WNT2, PLAUR, CD55, CXCL12, CCL3, GMFG, CSF2, TGFB1, CSF3, IGFBP2, CCL2, MMP1, IL1A, MMP7, AREG, MMP14, MMP12, CCL7, CCL26, MMP2, CXCL8, NGF, FGF7, ICAM3, ITGA2, FAS, AXL, CCL13, IGF1, CXCL3, PTGES, CSF1, MMP13, TNFRSF1B, MMP3, MMP10, CXCL11, FGF2, TNFRSF1A, CXCL1, CCL20, SERPINB2, IL1B, CXCL5, RPS6KA5, CSF2RB, IL7, BMP2, IL6ST, GDF15, IGFBP1, VEGFC, TIMP1, INHBA, CCL25, ITPKA, INHA, IQGAP1, MMP9, TIMP2, IGF2R, MIF, IL6

Column: 13238_2020_791_MOESM4_ESM.xlsx-GenAge-Gene
Caption: Supplementary material 4 (XLSX 27 kb)
Genes (306): RET, SUN1, GH1, ADCY5, MAX, UBE2I, MTOR, YWHAZ, EGF, GSK3B, TBP, PYCR1, BCL2, BSCL2, MLH1, CDKN2A, H2AX, RAD52, IRS2, IGF2, MED1, TP53BP1, SST, TFDP1, GSK3A, DLL3, JAK2, SOD1, TNF, PTK2, TRAP1, AGPAT2, HSPA1A, BLM, EP300, ERCC5, RICTOR, DBN1, BMAL1, MDM2, EEF2, CHEK2, CDK7, INSR, SIRT6, FOXO3, XRCC6, IL7R, CDC42, NOG, PRDX1, GSTP1, SLC13A1, BRCA1, AR, PPP1CA, SP1, APOE, EMD, PAPPA, HELLS, ATF2, SPRTN, FOXM1, MAPK8, IGF1R, SERPINE1, HMGB2, CEBPA, HDAC1, ARHGAP1, GHRHR, PIK3CA, MSRA, PDPK1, GRB2, HIC1, POLB, PTPN11, TP73, BRCA2, VCP, IL2, UCP1, RAD51, TERF1, CTNNB1, IFNB1, ERCC4, GPX4, PTEN, APTX, IKBKB, NFE2L2, PON1, EIF5A2, WRN, PDGFRB, STAT5B, NBN, EGR1, HTT, EPS8, JUND, NGFR, PCMT1, APP, TRPV1, RAE1, RELA, CLU, FOS, RGN, FGF23, RPA1, TPP2, LMNA, DDIT3, PCNA, PDGFB, PIN1, PRKCA, PROP1, CDKN1A, TAF1, MAP3K5, PRKDC, PMCH, MAPT, NCOR2, SUMO1, IRS1, INS, RB1, TXN, NGF, FEN1, FGFR1, NCOR1, ESR1, PEX5, NFKBIA, ERBB2, UCP3, MT-CO1, MYC, FAS, NRG1, SOD2, AKT1, TERF2, STUB1, PLAU, HRAS, GCLC, ERCC1, CCNA2, CCN2, ATM, PTGS2, PARP1, PPARG, EFEMP1, CREB1, GCLM, HSPD1, IL2RG, TOP3B, GHR, FOXO4, ATP5PO, FGF21, COQ7, MAPK9, GTF2H2, PIK3R1, UCHL1, NFKB2, BMI1, PML, HBP1, HOXC4, IGF1, ATR, HESX1, AGTR1, ABL1, EGFR, C1QA, CDK1, SIRT7, CNR1, ERCC2, XPA, KL, PPM1D, POLA1, CACNA1A, PDGFRA, BAX, PTPN1, POLD1, SSTR3, CDKN2B, TOP1, HOXB7, SIRT3, PPARGC1A, SHC1, CAT, CISD2, E2F1, BAK1, TP63, PTK2B, EEF1E1, MT1E, FOXO1, GSR, TERT, LRP2, TCF3, UCP2, CTF1, BDNF, RECQL4, LEP, NR3C1, GRN, HSPA9, PCK1, TGFB1, POU1F1, HSPA1B, CREBBP, GHRH, PLCG2, EPOR, HDAC2, XRCC5, APOC3, MXD1, HDAC3, LMNB1, NFE2L1, SDHC, TFAP2A, AIFM1, SNCG, CSNK1E, BUB3, DGAT1, HIF1A, MAPK14, POLG, S100B, TP53, ERCC6, ELN, ZMPSTE24, HSF1, GPX1, SIRT1, BUB1B, NFKB1, IL7, FLT1, GSS, ERCC8, SOCS2, SQSTM1, APEX1, HSP90AA1, CLOCK, A2M, CETP, HSPA8, GDF11, UBB, JUN, TOP2B, MXI1, NUDT1, KCNA3, IL6, PRKCD, PPARA, HMGB1, CEBPB, TOP2A, IGFBP3, ERCC3, PSEN1, STAT5A, STK11, IGFBP2, VEGFA, MIF, SIN3A, PIK3CB, LEPR, STAT3, HTRA2, GSTA4, EEF1A1, MAPK3

Column: 13238_2020_791_MOESM4_ESM.xlsx-Retinal_disease-Gene
Caption: Supplementary material 4 (XLSX 27 kb)
Genes (287): SKIC2, COL9A1, MMP9, SYN3, MAPKAPK3, ACAD10, PRPF31, CNGB1, WDR19, OPN1LW, ZNF408, C1QTNF5, ABHD12, JAG1, TTLL5, GNAT2, PRPS1, PRPF6, RCBTB1, LIPC, TRNT1, TRPM1, AGBL5, OFD1, PHYH, RAD51B, ZNF513, MAK, SLC16A8, GNAT1, TOPORS, RAX2, CERKL, TUBGCP4, AMD1, HARS1, ROM1, RDH12, BEST1, BBS4, SRPK2, CFB, GNB3, MFRP, HTRA1, KCNJ13, PCARE, REEP6, SLC24A1, KCNV2, RAB28, BBS10, AHR, PILRA, DHDDS, NUCLEOLIN, PANK2, SPP2, EXOSC2, ATXN7, CLN3, OPN1MW, MKS1, TUBGCP6, IMPDH1, SDCCAG8, C2, BBS9, NPHP1, NBAS, KIAA1549, C3, CC2D2A, LRP5, CDH3, RB1, VEGFA, RP1L1, TULP1, DRAM2, ELOVL4, TIMM8A, RPGRIP1L, LRAT, INVS, RGR, IFT140, RP2, POMGNT1, RPGR, ABCA1, SAMD11, ARHGAP21, ABCC6, TSPAN10, GUCY2D, POC5, PROM1, TIMP3, SNRNP200, BBS1, RBP3, PRCD, CFH, MTTP, CFAP410, RPE65, KMT2E, RBP4, PITPNM3, GDF6, HMX1, CNGA1, RDH11, CA4, TMEM216, EYS, ITM2B, WDPCP, NEUROD1, USH2A, CABP4, HGSNAT, HMCN1, PILRB, MTRFR, EFEMP1, NDP, CLRN1, LAMA1, MVK, AHI1, CCT2, IMPG2, RPGRIP1, CEP290, PRPF3, ARL2BP, CD63, PRPH2, CHM, RGS9, RD3, PEX1, CACNA2D4, GNPTG, ATF6, HK1, PRIM1, RP9, GPR179, KIF11, PDE6H, VCAN, CNN2, DMD, TREX1, CRB1, PRDM13, PDE6B, ACO2, CEP164, FLVCR1, PLA2G5, ASRGL1, NR2E3, SEMA4A, CACNA1F, CEP78, TTPA, NRL, ABCA4, IFT81, MERTK, ARHGEF18, OPN1SW, RP1, UNC119, LZTFL1, RS1, IFT172, SLC7A14, IFT38, PDE6G, ADGRA3, CYP4V2, PNPLA6, NYX, TRPM3, ARL3, RORB, INPP5E, ARL6, PRLR, CNNM4, GRM6, DTHD1, EMC1, ADAMTS18, PRPF8, CSPP1, PEX7, FSCN2, CFAP418, MFN2, SPEF2, COL2A1, GRK1, RLBP1, IQCB1, ACBD5, CAPN5, SPATA7, GUCA1B, SAG, BBS12, NMNAT1, OPA1, OTX2, RGS9BP, COL4A3, WFS1, DHX38, NPHP4, FAM161A, CTNNA1, TMEM97, COL8A1, POC1B, BLOC1S1, CFI, PAX2, ALMS1, PDE6A, ADIPOR1, PGK1, BBS5, OAT, IMPG1, CNGB3, FZD4, BLOC1S3, TRIM32, SLC25A46, PCYT1A, RDH5, PRPF4, IFT27, NPHP3, OPA3, GUCA1A, ADAM9, LCA5, ZNF423, LRIT3, B3GLCT, TMEM237, MT-ATP6, PLK4, BBS7, BBIP1, TUB, COL11A1, NPLOC4, KLHL7, BBS2, IDH3B, PDE6C, FFAR4, PEX2, CEP19, MFSD8, TTC8, RIMS1, NEK2, AIPL1, CDHR1, KIZ, MKKS, CNGA3, TSPAN12, TGFBR1, RHO, CRX, VTN, APOE, AFG3L2

Column: 13238_2020_791_MOESM3_ESM.xlsx-DEGs_of_Müller_glia_cells-Gene
Caption: Supplementary material 3 (XLSX 645 kb)
Genes (156): ASAH1, MTCL1, ID3, RPSA, LAMP2, ABCA8, RPL23, LUC7L3, CAMK2D, CP, OMG, ARID4B, TERF1, FCGR2B, RDH11, TMEM37, IDO2, TGFB2, SPOCK1, RASGRP1, SULF1, DDR1, IGFBP5, PSMD3, PNISR, DUSP1, SYNPR, GZF1, PAX6, CCNE1, NCAM1, CTTNBP2, RPLP2, APLP2, CADM1, NKTR, CEMIP2, DTX4, LAPTM4A, SLC35D1, FGFR1, CA14, EFHD1, PTGDS, SLC1A3, ST3GAL5, LGR4, GRK6, WSB1, TRDN, RASD1, ERC2, ANKZF1, RDH10, RRBP1, HEXB, RTN4, WIF1, RORB, SON, TAX1BP1, CDC6, RSRP1, RPS4X, FAF2, PHGDH, GPM6B, SEPTIN8, PCSK2, AGL, REV3L, KMT2E, ZFP36L1, CTNNAL1, SLC2A1, LGI4, AKR1C3, ANKRD35, MAGED2, CDH2, FOS, ACTN4, DST, SFRP2, LUM, HKDC1, MYO6, PDIA3, MYO10, RPL8, RPS2, RPL34, TMBIM6, PPP1R3C, COL9A2, SRSF5, RAB33A, PRELP, DBI, STK35, CSAD, VSX2, F3, ZBTB20, SPP1, SASH1, SORBS2, GRIA1, CNMD, POGZ, DDX5, CLU, CHL1, TARS1, SREK1, RPS10, HHATL, SORCS1, COL11A1, HES1, FAP, RPL22, PTPRZ1, PSAP, ATP2B4, EFEMP1, ATP1A1, COL4A3, SPARC, UNC80, NR4A1, ASPH, TCF4, KDR, CRB1, MFAP2, ENPP5, ID2, DDX17, SRGAP1, SLC15A2, RPL10A, ACSL3, CHRDL1, KTN1, AQP4, GPR37, PRSS35, KLHL8, SLC7A8, COL9A1, SAT1, RPS25, SPON1, AICDA, MYO3A
